Paper: PMC12046379
Gene lists read by software from the paper's tables and supplementary files (Rummagene). Names were converted to human gene symbols, whatever the organism studied; row order is not kept.

Column: or-53-06-08901.nxml-Table_I-Target
Genes (7): CDH6, CLDN6, ERBB2, MET, SLC34A2, TACSTD2, VTCN1
